Paper: PMC12356316
Gene lists read by software from the paper's tables and supplementary files (Rummagene). Names were converted to human gene symbols, whatever the organism studied; row order is not kept.

Column: main.nxml-Table_1-Mediator
Genes (12): ACSL4 ALOX15 TP53 SLC7A11 BAP1 GPX4 ALDH1A3 ATF4 CMTM5 NCOA4 DHODH OTUB1
